Paper: PMC8064160
Gene lists read by software from the paper's tables and supplementary files (Rummagene). Names were converted to human gene symbols, whatever the organism studied; row order is not kept.

Column: aging-13-202752-s006.xlsx-Sheet1-Supplementary_Table_5_Differently_expressed_genes
Caption: The 100 most significant DEGs were included in models (**Supplementary Table 5**)
Genes (100): SSX1, AQP2, RGS20, G6PC1, SLC18A3, ARSI, ARL14EPL, SAA4, PTX3, C1orf94, CLMP, HMGA2, FOXE1, NTF4, GPR78, VSTM2A, NIPAL4, GGT6, KRT75, MCIDAS, FDCSP, ESRP1, BARX1, NKX6-1, SLCO6A1, AMH, POPDC3, ZIC2, CCL7, ANGPTL3, UCN2, ZPLD1, RFLNA, PLG, GABRA3, HS3ST3A1, ANKRD18B, MYH8, RGS17, KLK1, KRT34, S100A7, CAMKV, ANXA8L1, BNC1, GJB6, MS4A10, WNT7B, IGFN1, NR0B1, KRT79, GSG1L2, PAGE2, SLN, RTL1, NUDT11, TNNT1, SPANXB1, FRMD5, UMOD, CASP14, CST2, PPP2R2C, NUPR2, MAGEA4, IL36B, MMP13, SLAMF9, APCDD1L, IGFL2, LHX3, SLC6A18, C20orf141, ANXA8, SERPINB4, CTXN3, MMP12, TMEM158, ANGPTL8, ZIC5, PRSS3, OTX1, RAB25, COL7A1, RAD51AP2, C10orf90, COL11A1, CNMD, SHOX2, LBP, DMRT3, AQP6, MAGEB2, SLC6A5, CPZ, ADIPOQ, GCKR, SLC12A3, CRP, ACTBL2

Column: aging-13-202752-s004.xlsx-mut3-Supplementary_Table_3_Included_mutant_genes
Caption: 1. The 100 most common somatic mutations of training set were used for models (**Supplementary Table 3**)
Genes (100): ASAP2, ANKRD11, PBRM1, SETD2, SHOC1, KIF1B, ABCC6, AKR1B15, MYO1E, PLXNA4, FAT3, DENND4A, HMCN1, ADAMTS9, CHRM3, VWA8, CACNA1S, SFMBT1, LAMA1, ALPK2, ADGRL2, VHL, CENPF, NAV3, BRCA2, MYH4, ROCK1, MYCBP2, DNAH2, DNAH9, LYST, ADGRV1, ANK2, DHX35, LAMA4, COL5A3, SACS, ATP1A3, AHNAK, AP4B1, DHX29, ABCB1, ACSL6, ACO1, AP2B1, DNAH11, ADAM10, IWS1, LRP1B, AMBRA1, ATXN7, DST, ADAMTS5, ADCY8, EMILIN1, KCNH7, ATM, BRWD3, MUC16, ACIN1, ARID2, STAG2, MGA, SVEP1, NCOA6, C11orf24, ATF7IP, CNOT1, BIRC6, C8orf34, AMPH, ADAMTS13, SCAF4, KLHL27, PTEN, BAP1, PCDH7, PAIP1, ADAMTS19, SACK1B, ABCA13, CCDC82, TTN, AHNAK2, CAD, BRINP2, MEGF10, ARID1A, AKNAD1, AKNA, VWF, PDGFRA, TEX44, BRD2, AGRN, KDM5C, ABCC12, ANKIB1, ANK3, ASTN2
